Source: Rummagene, which extracts columns of genes from supplementary tables. Genes are given as human symbols even where the study used another organism, and not in the table's order.

Genes (518): ABCA4, ABCB6, ACAT2, ACE, ACTG1, ACVR1, ACVR2B, ADA, ADA2, ADD1, AEBP1, AHDC1, ALDH1A2, ALDH1A3, ALX1, ALX3, ALX4, AMT, ANKLE2, ANKRD1, AR, ARFGEF2, ARHGAP29, ARHGAP31, ARHGDIA, ARID1A, ARNT2, ARSL, ASCL1, ASNS, ASPM, ATOH7, AUTS2, AXIN2, B3GLCT, BCOR, BGLAP, BHMT, BMP2, BMP4, BMP5, BMP7, BMPR1A, BNC2, BPTF, BRCA1, C12orf57, CAMTA2, CAPSL, CARM1, CASK, CBS, CD320, CDC45, CDC6, CDH1, CDH2, CDK5RAP2, CDK6, CDKN1C, CDT1, CDX2, CECR2, CELSR1, CELSR2, CEP135, CEP152, CEP63, CFAP46, CFC1, CHD2, CHD7, CHRNG, CITED2, CLPTM1, CLTCL1, COBL, COL21A1, COL4A1, COL6A1, COL6A2, COLEC10, COMT, COX7B, CR1, CRABP1, CRABP2, CREBBP, CRELD1, CRELD2, CRIPT, CRIPTO, CRYBA4, CSF2RA, CST3, CTBP2, CUBN, CXCL8, CYP11A1, CYP17A1, CYP1A1, CYP26A1, CYP26B1, CYRIA, DACT1, DCAF4L2, DDR1, DGCR8, DGKK, DHFR, DIAPH1, DLC1, DLG1, DLL3, DLX4, DLX6, DMRT2, DNMT3B, DONSON, DPYD, DSCAM, DVL1, DVL2, DVL3, DYNC1I2, EFNB1, EFTUD2, ELMO2, ELN, ELOA, EP300, ERBB2, ESCO2, ETS2, EVC, EVC2, EYA1, F2, F5, FANCA, FANCB, FAT1, FAT4, FBLN2, FBN1, FBXW4, FGF10, FGF2, FGF23, FGF3, FGF8, FGFR1, FGFR2, FGFR4, FLNA, FLT4, FMR1, FOLH1, FOXE1, FOXE3, FOXF1, FOXH1, FOXL2, FOXP1, FPGS, FRAS1, FREM1, FREM2, FRZB, FTCD, FZD1, FZD3, FZD5, FZD6, GAD2, GAMT, GART, GATA3, GATA4, GATA5, GATA6, GDF1, GDF3, GDF6, GJA1, GJA3, GJA5, GJA8, GLCE, GLDC, GLI1, GLI2, GLI3, GMNN, GPC3, GPR35, GPT2, GRHL2, GRHL3, GSC, GXYLT1, HAND1, HCCS, HES7, HESX1, HEY2, HGF, HIRA, HLX, HMGA2, HOXA1, HOXA13, HOXA2, HOXD13, HRAS, HSD17B3, HSPA9, HUWE1, ICAM1, ICAM4, ICAM5, IER3IP1, IGF1, IGF2, IL10, IL11RA, IL12RB2, IL1B, IL6, INPP5E, IPO13, IRF6, ISL1, ITGB1, JAG1, JAG2, KATNB1, KCNH1, KCNQ1, KDM6A, KIF11, KIF14, KIF23, KIF7, KLF13, KNL1, KRAS, LAMB3, LEF1, LEFTY2, LFNG, LHCGR, LHX1, LINGO1, LMNA, LOX, LOXL1, LOXL2, LRP2, LRP5, LTBP4, MAB21L2, MAF, MAFB, MAMLD1, MAP3K5, MAT1A, MBD5, MCM5, MCPH1, MDM2, MDM4, MECP2, MEGF8, MEIS2, MEOX1, MEOX2, MESP2, MFRP, MFSD2A, MID1, MITF, MMAA, MMP1, MMP14, MMUT, MSX1, MSX2, MT-ND1, MTHFD1, MTHFR, MTR, MTRR, MYCN, MYH6, MYRF, NAA10, NCAM1, NCAPD2, NDE1, NDP, NEK1, NES, NEXMIF, NF1, NFATC1, NHEJ1, NIPBL, NKX2-5, NKX2-6, NODAL, NOG, NOS2, NOS3, NOTCH1, NOTCH2, NOX5, NPPA, NR0B1, NR1D2, NR2F2, NR5A1, NRP1, NSD1, NTN1, OFD1, OLFM2, OLIG2, ORC1, ORC4, ORC6, OTX2, P4HB, PAQR5, PARD3, PAX1, PAX2, PAX3, PAX6, PAX7, PAX9, PBX1, PCDHA13, PCDHA9, PCM1, PCSK5, PCSK9, PDGFRA, PHC1, PHEX, PHF8, PIGN, PITX2, PITX3, PLK4, PLXNB2, PLXND1, PNKP, POLR1D, PORCN, PPP1R15B, PPP2R3C, PPP2R5A, PPP3CA, PPP4C, PQBP1, PRDM1, PRICKLE4, PRKD1, PRKRA, PRSS35, PRSS56, PTCH1, PTEN, PTK7, PTPN11, PUS7, PXDN, PYCR2, RAB18, RAB23, RAB39B, RAD9B, RAF1, RARB, RASA1, RAX, RBBP8, RBFOX2, RBM8A, RBP4, RBP5, RECQL4, RICTOR, RIPK4, RIPPLY2, ROCK1, ROCK2, RPLP1, RSPH1, RTTN, RYR1, SALL1, SALL2, SALL4, SAP130, SARDH, SASS6, SCRIB, SEC24D, SEMA3C, SGCD, SHH, SHMT1, SHOC2, SHOX, SHROOM2, SHROOM3, SIX2, SIX3, SIX4, SIX6, SKP2, SLC1A4, SLC25A24, SLC32A1, SLC46A1, SLC5A5, SLC67A1, SLC9A6, SMAD1, SMAD2, SMAD4, SMAD5, SMAD6, SMAD9, SMARCA4, SMC1A, SMC3, SMCHD1, SMO, SMOC1, SNAI1, SNAI2, SOS1, SOX10, SOX2, SOX3, SOX9, SP2, SPECC1L, SPRY1, SRD5A2, SRY, STAMBP, STAT3, STIL, STRA6, SUFU, SUMO1, TBCD, TBX1, TBX10, TBX20, TBX22, TBX5, TBX6, TCF12, TCN2, TCOF1, TCTN3, TFAP2A, TGFB3, TGFBR1, TGFBR2, TMEM98, TMX3, TNF, TOX3, TP53, TP63, TRAPPC6B, TRAPPC9, TRDMT1, TRIM36, TRIP13, TRMT10A, TUBA1A, TUBB2B, TUBGCP5, TWIST1, TWIST2, TXN2, VANGL1, VANGL2, VAV2, VAX1, VSX1, WDPCP, WDR35, WDR62, WNT1, WNT11, WNT3, WNT5A, WNT7B, WT1, WTAP, XRCC4, YAP1, ZDHHC8, ZFHX4, ZFPM1, ZFPM2, ZIC1, ZIC2, ZIC3, ZNF462
Column: 12920_2021_1110_MOESM2_ESM.xlsx-Sheet1-Unnamed_6
Caption: are among the most abundant for mice, followed by lymphoid and embryonic samples (Fig. **2**)  Additional file 2: Table S2. The summary of biomarkers related to birth defects

Paper: PMC8570004
